Paper: PMC3909553
Gene lists read by software from the paper's tables and supplementary files (Rummagene). Names were converted to human gene symbols, whatever the organism studied; row order is not kept.

Column: cbt-14-840.nxml--Unnamed_4
Caption: the UGT2B17 gene (Fig. 4C). This deletion was validated by PCR of genomic DNA (**Table 3B**)  Table 3B. AbCNV predictions and validationsGene affectedNME7NF2FILIP1LUGT2B17DIAPH2
Genes (5): DIAPH2, FILIP1L, NF2, NME7, UGT2B17
